Paper: PMC8753928
Gene lists read by software from the paper's tables and supplementary files (Rummagene). Names were converted to human gene symbols, whatever the organism studied; row order is not kept.

Column: 12958_2021_Article_881.nxml--Gene_symbol
Caption: the manufacturer’s instructions. First-strand cDNA was synthesized using primers designed in our laboratory (Table **1**)  RT–qPCR primers used in the studyRAB7BGALNT13CFDLHFPL3PLAC9SCARA5EBF1CCL21EPHA7PCDH10THEM4PPP2R3BACTB
Genes (13): ACTB, CCL21, CFD, EBF1, EPHA7, GALNT13, LHFPL3, PCDH10, PLAC9, PPP2R3B, RAB7B, SCARA5, THEM4
